Paper: PMC5260811
Gene lists read by software from the paper's tables and supplementary files (Rummagene). Names were converted to human gene symbols, whatever the organism studied; row order is not kept.

Column: v1.xml-Table_1-TRANSCRIPTS_FROM_BLOOD
Genes (14): BCDIN3D CDC42EP2 CHMP3 CPNE1 CR1 FRAT1 ISG15 LDLR LGALS3BP MANSC1 MAPK1 MGAM SKAP2 TNFRSF1A

Column: v1.xml-Table_3-AD-ASSOCIATED_GENES_FROM_BLOOD
Genes (17): ARID5B ARRB2 B4GALT3 C16orf54 CDK5RAP3 CIDEB DTWD1 IKBIP IL32 KLF12 LGALS8 NKIRAS2 NUDT16 PKIA RFC1 RNF126 ZNF160
